Source: Rummagene, which extracts columns of genes from supplementary tables. Genes are given as human symbols even where the study used another organism, and not in the table's order.

Genes (15): DR1 C6 RB1CC1 ADCY6 ADCY1 ADCY4 ADCY5 ADCY3 C4A C2 HTATIP2 NDUFA9 ADCY2 C3 C5
Column: main.nxml--Codes
Caption: Traditional Chinese Medicine of Shanxi University. Detailed information on the samples is presented in **Table 1**  AR medicinal informationC1C2C3C4C5C6NC1NC2NC3NC4NC5NC6CC1CC2CC3CC4CC5CC6AC1AC2AC3AC4AC5AC6

Paper: PMC9476770
